Paper: PMC4357689
Source: Rummagene, which extracts columns of genes from supplementary tables. Genes are given as human symbols even where the study used another organism, and not in the table's order.

Column: supp_gku1283_nar-03263-met-g-2014-File009.xlsx-Suppl_Table_1B-Unnamed_6
Caption: SUPPLEMENTARY DATA
Genes (898): EHBP1L1, AGFG1, PIP5K1A, DNAJB11, PTPN2, ALDOA, BPNT1, ATP6V1G1, PRKCD, CAMK2G, VTCN1, SRSF3, ACTBL2, EIF4A2, MAP2K2, GRSF1, EMG1, LGALS1, AP3B2, LUC7L, RPL8, EIF5A, SREK1, PKN2, C1orf226, FLYWCH1, ACAT2, SNX5, MCM4, PLAA, TBK1, SDAD1, HNRNPCL1, ADD1, EIF4EBP1, ME1, POLR2E, ALDH2, LIG1, PQBP1, SYAP1, CDK11B, KLC2, DOCK7, HNRNPU, PLIN3, FYCO1, H1-10, H2BC12L, PNO1, AP3S1, MSH6, GLUL, CBL, AK4, TTI2, PPP1R9B, THUMPD3, ALPL, GPX1, COA6, YARS2, GMPPA, PYCR1, PPP1CB, RARS1, NME1, HSPB1, HS1BP3, EHD4, TRIM56, ITGB1, LDHA, TPD52L1, LYAR, GAR1, DCTN2, FXR2, TRIOBP, ARPC5, BSN, ATOX1, NENF, TPT1, CNBP, TBC1D9B, MARCKSL1, OSGEP, RPL13, SPPL2A, BLMH, RBM7, CNOT2, NUP98, PFAS, CDC73, RRM2, EIF1, SUGT1, ATPAF2, TLN1, FAF1, XPOT, MARCKS, GSTZ1, P3H1, CDO1, EPHA2, DBN1, SMARCC1, TTI1, SNRPB, MAGEA9, LSM8, GLOD4, MRPL37, OXSR1, NSUN2, CTDP1, KPNA2, USO1, UBE2E1, MAGEB2, CYB5R3, TCP1, WDR12, GRHPR, XRCC1, SMARCAD1, SNU13, DDX39A, AKR1B10, PDAP1, VBP1, CTBP1, PABPC5, DDAH1, PRPSAP1, ACOT13, DNM2, AP2A1, ANXA1, PAPOLA, DDX20, BTAF1, AHNAK2, GTF2F1, COL14A1, ACYP1, ZFHX3, GOLGA2, SCAMP1, ERC1, MRPS7, HECTD1, DCUN1D1, UBE2I, C19orf25, GOLGA1, PRPF40A, PFKL, SPATS2L, LZIC, FLNA, LMNB1, LRRFIP2, JPT1, XPNPEP1, RPL5, THOC5, STXBP1, DPH5, PRMT3, NRDC, CCDC50, G3BP2, TOM1L1, N4BP1, FAU, SNRPF, C12orf57, TBC1D5, H3-4, EIF3A, BCAT2, MED22, NDRG2, ASAP1, RRP1B, PHF23, NUP93, GIT2, NARS1, SLC4A1AP, FAM120A, RBM28, CAP2, NAXE, SYNCRIP, RHEB, CACYBP, PITRM1, RCC2, NAA15, TPM4, RBM10, METAP1, SMS, EIF3M, CDC42BPB, CHD4, CSNK2B, MINK1, NASP, VPS52, RGS10, CAND1, CKMT1A, AKR1B1, MRPL12, PDE12, MAT2A, NFKB1, RPLP1, NUP153, RBM14, BANF1, TRNT1, WDR48, ACO1, HIBCH, GNAO1, NHERF1, RBBP5, GSTO1, DCTN1, ESYT2, PPIL1, MED12, DNAJB8, PTER, SCLY, PHLDB2, RPS15, HID1, MKI67, MVD, SUMO2, HDGFL2, PTK2, NRBP1, LDHB, GORASP2, GPATCH8, PRRC2C, TRIM72, MACF1, SNRNP70, NUB1, TRIM47, AARSD1, SF3A1, CALM1, PLCG1, CHERP, ASF1A, HMGCS1, CBX1, IDI1, GALK1, HSP90AB1, TSN, SHCBP1, PITHD1, HMBS, HP1BP3, EIF4G2, THOP1, CTR9, VPS18, FIP1L1, TBC1D10B, YARS1, DHX30, PTMS, SSU72, VPS26A, SRPK1, GINS1, UGGT1, FASTKD4, CRCP, PEBP1, ZC3HC1, YPEL5, BTF3L4, SCFD1, TXLNG, ARHGEF16, TPM3, UCHL5, WASHC2A, PTPN11, AP3B1, CCNA2, SEC24B, PRPS1L1, MCM5, ABHD14B, LRRFIP1, EXOC6B, LZTFL1, TCOF1, OGA, TYMP, MDH2, QTRT2, SLC3A2, UTP14A, P4HA1, GSPT1, DYNLL1, HADHB, LANCL2, PAGE1, MINDY3, RPA1, RRBP1, GNS, DLAT, PAFAH1B2, PSMD5, HOMER1, TES, RPL26, LANCL1, ARHGEF2, ZNF622, IPO8, SH3GLB1, SEZ6, MRPL41, YLPM1, NME2, TRIR, RAD23A, DUSP9, NCOA5, QTRT1, CTU1, VWA8, VAV2, LYPLA1, TRMT5, ASMTL, YBX1, COG5, CUL4B, RBM12, NUP58, ARHGEF1, ABCE1, ELOA, HSPA4L, ECPAS, NOAZFP, PAF1, NIBAN2, RTRAF, NIPSNAP2, ASF1B, ACOT9, MTAP, IPO9, SRRD, DPP3, BCL2L13, KIAA1671, TPI1, GNL2, ACSF3, SLK, LSM14B, AP3M1, MPST, AIF1L, RANBP1, TRMT1L, POTEF, BCL10, TOX3, RABEP1, SPRYD4, GSTK1, SRSF4, MYL6, STK3, UBXN1, SEC24A, DDX5, SEC22B, PRKAR2A, WDR36, COG2, AGAP3, GEMIN5, ZW10, OXCT1, ATP5F1D, RAE1, NELFB, BID, GEMIN4, UFD1, HMCN1, NCAPD2, SYNE1, RAVER1, SRSF2, MAPK1, SMARCA2, DCAF16, RNF40, HAGH, PFDN6, ASPSCR1, PDXK, RNH1, STXBP2, LSM14A, TANK, AIP, PCM1, PLEKHF1, TUBA3C, SENP8, SON, CNPY3, CPPED1, PPP4C, AMPD2, YTHDF3, POLR1H, MORC1, LZTR1, ACADM, JMJD6, GET4, CAMSAP3, EED, DCPS, PPM1B, TTC27, NUP42, UFM1, CTSZ, IPO4, SRA1, METTL5, RIOK1, COASY, GPN3, SNX6, DIS3, PIP4K2A, PPA2, RAC3, DUT, CARMIL2, RDX, ENY2, SGTA, GAA, MRPL16, ACTC1, ISG15, RPA2, TXN, PDCD6IP, RCN1, HSPE1, POLR2H, PSMD13, CHORDC1, PDP1, APOL2, USP11, SF3B5, BCL9, ACTL6A, PFKM, AIMP1, PABPC4, HDGF, FARS2, GPATCH4, HAUS5, KLC4, ALDH1B1, PITPNA, PSMD7, UBE2R2, CRNKL1, PPFIA3, BLVRA, DCAF1, NRDE2, CRTAC1, ALYREF, POLR1E, ACBD3, CTNNA1, ILKAP, NEDD4, NAT10, HYPK, CARHSP1, ELP2, ACOT7, CCDC12, HAUS7, UMPS, RAP1GDS1, PSMA1, CNOT11, NTMT1, CWC22, TRIM33, TPR, DNAJC7, OSTF1, PPP3CA, S100A4, TUBB2B, RABEPK, ZYX, PPP1R10, RB1CC1, HSBP1, KIF5C, EHD1, RPAP3, YWHAE, THOC6, RELA, RBMX, EPS15, LCMT1, SUPT4H1, EPN2, PPP4R2, LUC7L2, TPD52, CLASP2, ANXA7, DIDO1, FAM50A, NELFE, USP39, ARHGAP29, SND1, GATD3, TXNDC12, ENO2, CNOT9, VIM, SULT1A3, STAU1, GINS4, NEK9, MTHFD1, GPI, DARS1, EPPK1, TTN, POLDIP2, TXNRD1, RMND5A, GSTM1, ALDH9A1, OGDH, ARFIP2, TUFM, PYGB, RPL36A, WNK1, TIMELESS, VPS29, MAGOH, ZFR, KRI1, AHCYL1, STARD13, CNN3, DR1, SCRN1, SMAD4, AKT1S1, PRAG1, PBK, DST, HSPA1A, NUDT1, FARSA, RNF126, DYNLRB2, GPT2, TBL3, ABCF3, RTF1, CIAO2A, DYNC1I2, ATXN10, ULK2, POLD3, HERC4, SNX18, CSNK2A2, NUCB2, TMSB4X, SCYL2, LPP, RABL6, RANBP9, LMO7, FBXO2, ARFIP1, TOLLIP, CNOT10, RBBP6, MFHAS1, EIF2D, PPP4R1, IKBKG, HGS, STAT1, SHTN1, COPS5, POLR2A, SNRNP27, PPP4R3A, CNOT12, IRF2BPL, PSMG1, HNRNPDL, SNRNP200, COG4, KRT8, LASP1, PTPN23, PPP6C, TAX1BP3, LMNA, DDAH2, MSI2, ANP32B, HINT2, PA2G4, PRPF8, UBAP2, DHX40, LSM6, RUVBL1, BLTP3A, MAGEB1, ATP6V1E2, PAPSS2, UBE2N, CALR, MAT2B, MFAP1, SNRPD1, H1-0, CCT3, CFL2, PPP1R2, MYG1, COMMD1, GYG1, MON2, TUBB6, EBNA1BP2, SEC16A, RAB3GAP2, DCPH1, MAD1L1, PUS1, GDI1, TJP3, EIF3B, NAA10, PCK2, ARFGAP1, BUB1B, CORO1A, RPL35A, PRRC2A, PIR, IFT27, MTR, NUFIP2, FERMT1, PNN, LARS1, CCDC22, GGH, EPRS1, THUMPD1, HNRNPLL, COA7, KPNA1, PPIG, RBMXL2, ARL2BP, TSNAX, MYL12A, IST1, SUMF2, CAP1, RBBP7, EXOSC7, COX5A, ARPP19, PRDX5, RBM19, DHFR, NLE1, GTF2A1, ARIH2, UBE3A, MAGEA4, FAM91A1, MMUT, NOP14, MT1M, IQGAP1, PLRG1, SRM, SLTM, TXLNA, LRRC1, TOMM34, AGO4, SLC12A2, SRGAP2, HADH, GLO1, NANP, OTUD4, PTK7, RTCB, TELO2, TXNL4A, GNPDA2, CRELD2, PCMT1, RAB14, RBP1, TPPP, PRMT1, CTSA, METTL16, MCM3, ANKRD28, DCP1A, FNBP1, ARPC1B, ACBD7, ARPC3, CTSC, PHB2, LARP1, PSMD12, PUDP, PSME3, IWS1, GCLC, ACY1, RAB4A, EIF1AY, RPL21, FKBP2, RBBP4, PGP, GSN, CS, CUL1, AATF, IARS2, CCDC6, HSP90B1, RAB2A, RCN2, LSM5, TRMT10C, DHX29, MTPN, FTSJ3, GOLGA3, GTF2I, DPYSL5, CEP170, TAB2, TSPYL5, RIC8A, STIP1, NCBP1, TUBB, TKT, EDC4, TIMM8B, SAMHD1, VCP, ENOPH1, APPL1, EIF4G3, SNX12, HNRNPH3, ROCK2, TWF2, MRM3, NAPG, PALLD, NUDT9, RRP15, G6PD, REPIN1, FKBP1A, TP53BP1, USP10, BOLA2, IMPDH1, CASP8, DNAJA2, FNBP1L, PTGR1, NEDD8, VCL, STMN1, LYSMD2, JUP, H2AC12, KDM3B, IQCF1, AKR1A1, PAXBP1, RDH13, BACC1, ACACA, GSTT2, ARPC4, ACTG1, NPLOC4, GSTP1, RAB35, CFL1, NAGK, PSMF1, PDIA4, EEF1D, MYO1C, AP3D1, RPS6KA3, KIFC1, DPP9, TRMT1, PAGE5, MDN1, GAK, TBC1D4, EZR, HPRT1, PUS7, ACYP2, ITPRID2, PDLIM5, PRKDC, ADI1, GRIPAP1, LMNB2, NHLRC2, THRAP3, SUPT6H, FLYWCH2, PARN, TSLIG3A, WDR64, GTF2B, CIRBP, ACLY, HEBP2, DNAJC3, ABCF2, GCN1, QRICH2, CPNE1, RANBP2, PTPA
